Paper: PMC8811982
Gene lists read by software from the paper's tables and supplementary files (Rummagene). Names were converted to human gene symbols, whatever the organism studied; row order is not kept.

Column: 13148_2021_1219_MOESM2_ESM.docx-1-Gene_Name
Caption: To identify potential markers, we gathered 47 FF samples of EGC. There were **2**  Additional file 2: Supplemental Methods and Tables
Genes (35): ABTB3, ARPC1B, BHLHE23, CALN1, CBLN4, CCDC166, COL9A3, CPSF1, CRACDL, DPP10, ECHDC2, EPS8L1, F7, FCGBP, FOXI2, GNAS, HOOK2, HS3ST2, IRX1, IRX2, IRX6, KCNS1, KRT7, LPAR5, NCAM2, PCDHGB7, PEG3, PRICKLE1, SLC13A5, SLC35F1, SLCO5A1, SLIT2, TBX18, UNC80, ZBTB7A
